Paper: PMC6970186
Gene lists read by software from the paper's tables and supplementary files (Rummagene). Names were converted to human gene symbols, whatever the organism studied; row order is not kept.

Column: fimmu-10-02939.nxml--AB_vs_AB
Genes (14): PF4, CCL18, TNFRSF1A, IL17A, CXCL9, TNFSF14, IL22, HSPA1A, IL17F, CHI3L1, IL31, CXCL13, S100A8, TSLP

Column: Table_1.XLSX-Blad1-Unnamed_2
Caption: Measurements of immune-related markers (n = 84) (**Supplementary Table 1**)  Click here for additional data file
Genes (49): IL6, TNFRSF1A, TSLP, SAA1, HSPA1A, IL4, TIMP1, CCL27, TNFRSF1B, IL10, CXCL10, CCL2, SELE, IL17F, CXCL8, IL37, CCL8, IL27, MMP9, CCL26, CCL18, LGALS7B, CCL25, CXCL9, CCL7, CCL22, BDNF, CXCL13, CCL13, CCL28, IL18, IL13, CXCL11, VEGFA, IL22, IL5, S100A8, IL31, PF4, CHI3L1, TPO, RBP4, IL26, MIF, CCL17, IL17A, CRP, CCL11, TNFSF14
